Source: Rummagene, which extracts columns of genes from supplementary tables. Genes are given as human symbols even where the study used another organism, and not in the table's order.

Genes (11): ATPAF1 BCL2 COX6A1 CXCR4 HMOX1 ID1 MT-ATP6 MT-CO1 MT-ND5 NDUFA6 SLC44A1
Column: 41419_2025_7927_MOESM3_ESM.xlsx-1-Unnamed_1

Paper: PMC12344002
